Paper: PMC5971102
Source: Rummagene, which extracts columns of genes from supplementary tables. Genes are given as human symbols even where the study used another organism, and not in the table's order.

Column: peerj-06-4840-s011.xls-Sheet1-Gene_symbol
Caption: into the gene whose transcripts passed the criteria. Altogether, 3,136 genes passed the restriction (**File S1**)  List of pig housekeeping genesThe file listed pig housekeeping genes identified in the present study  Click here for additional data file
Genes (1920): AAAS, AARS2, AATF, ABCB10, ABCE1, ABCF3, ABHD1, ABHD13, ABHD14A, ABHD17A, ABHD17B, ABHD18, ABHD4, ABL1, ABL2, ABRAXAS1, ABRAXAS2, ABTB1, ACAD9, ACBD6, ACCS, ACOT8, ACOX3, ACP6, ACSF3, ACTL6A, ACTMAP, ACTR1B, ACTR5, ACTR8, ADAT1, ADAT2, ADCK1, ADIPOR1, ADNP2, ADO, ADPRM, ADPRS, AEBP2, AEN, AFG2A, AFG3L2, AGAP1, AGBL3, AGFG1, AGFG2, AGGF1, AGO1, AGPAT5, AHCTF1, AIFM2, AIP, AKAP8, AKAP8L, AKIRIN1, AKIRIN2, ALG11, ALG12, ALG2, ALG3, ALG6, ALKBH7, ALKBH8, AMD1, AMFR, AMIGO1, ANAPC10, ANAPC5, ANAPC7, ANGEL1, ANGPT2, ANKFY1, ANKRD11, ANKRD16, ANKRD28, ANKRD37, ANKRD40, ANKRD46, ANKRD54, ANTKMT, ANXA6, AP1AR, AP1G1, AP3M1, AP4B1, AP4S1, AP5B1, AP5M1, AP5S1, APBA3, APLF, APPBP2, APPL2, ARCN1, ARFGAP3, ARFGEF2, ARHGAP35, ARID2, ARID4A, ARID4B, ARID5B, ARK2N, ARL2, ARL5B, ARL6, ARL6IP4, ARL8B, ARMC5, ARMH3, ARPC5L, ASB1, ASB6, ASB7, ASB8, ASCC2, ASF1A, ASXL1, ATAD1, ATE1, ATF2, ATG13, ATG14, ATG2B, ATG3, ATG7, ATG9A, ATL2, ATP13A1, ATP2C1, ATRAID, ATXN2L, ATXN7L1, ATXN7L2, ATXN7L3B, AUP1, AZI2, AZIN1, B3GALT6, B4GALT3, B4GALT5, BAD, BAG1, BAG4, BAHD1, BANP, BARD1, BAZ1B, BBS10, BCAP29, BCCIP, BCDIN3D, BCL2, BCL2L13, BCL7A, BCL7B, BCORL1, BECN1, BET1, BFAR, BICRAL, BIVM, BLOC1S2, BLOC1S4, BLOC1S6, BLTP1, BLTP2, BLTP3A, BLZF1, BMP1, BMPR1A, BNIP1, BNIP3, BOD1L1, BOP1, BPNT1, BRAF, BRD3, BRD4, BRD8, BRMS1, BRMS1L, BROX, BRPF1, BTBD2, BTF3, BUB3, C11orf58, C11orf68, C17orf75, C19orf12, C19orf44, C1orf159, C1orf174, C1orf35, C1orf50, C1orf74, C2CD3, C2orf42, C2orf76, C4orf33, C4orf46, C5orf15, C5orf22, C5orf34, C6orf47, C6orf62, C7orf25, C8orf82, C9orf40, C9orf78, CA9, CAAP1, CABLES2, CACFD1, CACUL1, CACYBP, CAMLG, CAPN15, CAPRIN1, CAPZB, CARNMT1, CARS1, CASC3, CATSPER2, CBX1, CBX3, CCAR1, CCDC124, CCDC126, CCDC14, CCDC149, CCDC186, CCDC25, CCDC47, CCDC57, CCDC6, CCDC61, CCDC9, CCDC91, CCDC93, CCM2, CCNDBP1, CCNJ, CCNK, CCNL2, CCNY, CCPG1, CCSER2, CCT4, CCT8, CDC23, CDC26, CDC37L1, CDC40, CDC42BPA, CDC5L, CDK13, CDK19, CDK2AP2, CDK5RAP3, CDKN2AIP, CEBPG, CEBPZ, CECR2, CENPO, CENPQ, CEP120, CEP19, CEP63, CERCAM, CERS5, CFAP298, CFAP410, CFAP96, CGAS, CHD8, CHFR, CHML, CHMP2B, CHMP6, CHST7, CIAPIN1, CIC, CINP, CISD1, CISD2, CLCN3, CLDN12, CLEC11A, CLEC16A, CLK2, CLK3, CLOCK, CLPTM1, CLPTM1L, CLTB, CMAS, CNIH4, CNKSR3, CNNM4, CNOT3, CNOT4, CNOT9, CNTF, CNTROB, COA3, COA4, COA6, COG2, COG3, COG7, COIL, COMMD1, COMMD10, COMMD4, COMMD7, COPA, COPB2, COPG1, COPG2, COPS2, COPS3, COPS4, COPS5, COPS7B, COPS8, COPS9, COPZ1, COX18, COX19, COX6C, CPAP, CPD, CPEB3, CPSF4, CPSF6, CPSF7, CPXM1, CRAMP1, CRKL, CRY1, CRY2, CSAD, CSE1L, CSNK1G2, CTC1, CTNNBL1, CTPS1, CTR9, CTU1, CUL3, CUL9, CWC15, CWF19L1, CXXC1, CYB5R4, CYP2R1, CYREN, CYTH1, CZIB, DARS1, DARS2, DBR1, DBT, DCAF13, DCAF15, DCAF7, DCBLD2, DCP1B, DCPH1, DCTN5, DCTN6, DCUN1D2, DCUN1D3, DCUN1D5, DDB1, DDI2, DDX10, DDX11, DDX18, DDX20, DDX28, DDX31, DDX3X, DDX42, DDX49, DDX50, DDX51, DDX52, DDX55, DDX59, DEAF1, DEDD2, DEF8, DELE1, DENND10, DENND1A, DENND1B, DENND2B, DENND5B, DESI1, DESI2, DFFA, DFFB, DGAT1, DGCR2, DHPS, DHX16, DHX34, DHX35, DHX37, DHX40, DHX8, DICER1, DIPK1B, DIS3, DIS3L2, DMTF1, DNAAF2, DNAAF8, DNAJA2, DNAJB11, DNAJB9, DNAJC10, DNAJC11, DNAJC15, DNAJC17, DNAJC24, DNAJC28, DNAJC4, DNAJC7, DNMT3A, DNTTIP1, DOHH, DOK4, DOLK, DPAGT1, DPF2, DPH5, DPH6, DPY19L1, DPY19L4, DPY30, DRC4, DRG1, DROSHA, DSN1, DTD1, DTWD1, DUS2, DUS4L, DUSP19, DUSP23, DVL3, DYNC1I2, DYNC1LI1, DYNC2I1, DYNLL2, DYNLRB1, DYRK1A, E2F5, E4F1, EAPP, EARS2, EBAG9, EBNA1BP2, EDC3, EDF1, EDRF1, EEA1, EEF2, EGLN2, EI24, EIF2A, EIF2B2, EIF2B3, EIF2B4, EIF2B5, EIF3J, EIF4B, EIF4E, EIF4E2, EIF4ENIF1, EIF4G1, EIF5B, ELAC1, ELL2, ELMO2, ELOB, ELP1, ELP2, EMC10, EMC3, EMC6, EMC8, EME2, EML5, EMSY, ENTPD4, EPRS1, ERAL1, ERCC3, ERCC4, ERCC8, ERGIC2, ERI3, ERICH5, ERLEC1, ERLIN2, ERMARD, ERP44, ESD, ESF1, ESS2, ETAA1, ETF1, ETV2, EXD3, EXOC1, EXOC7, EXOG, EXOSC1, EXOSC10, EXOSC2, EXOSC3, EXOSC4, EXOSC6, EXOSC9, EYA3, FAAP100, FAM120A, FAM13A, FAM161B, FAM185A, FAM186B, FAM193A, FAM20B, FAM219B, FAM3A, FAM76A, FAN1, FARSA, FASTKD2, FASTKD3, FBRS, FBXL12, FBXL18, FBXL20, FBXO21, FBXO22, FBXO28, FBXO3, FBXO38, FBXO42, FBXO48, FBXW11, FBXW4, FDXR, FEM1B, FEM1C, FERRY3, FIZ1, FKBP10, FKBP9, FKBPL, FKRP, FKTN, FLT1, FOXK1, FOXO1, FPGS, FRA10AC1, FRG1, FSAF1, FTSJ3, FUT1, FYTTD1, G3BP2, GABARAP, GABARAPL2, GADD45GIP1, GALK1, GALNS, GALNT2, GAREM1, GASK1A, GATAD1, GATAD2B, GBA1, GCC1, GCFC2, GDPGP1, GEMIN6, GET3, GFER, GFPT1, GGA3, GGT5, GIN1, GINS2, GK5, GLE1, GLRX3, GLT8D1, GLT8D2, GLTP, GLYR1, GMNN, GNB1L, GNB2, GNL3, GNPDA2, GNPTG, GOLGA5, GOLT1B, GON7, GORAB, GORASP2, GOSR1, GPALPP1, GPATCH1, GPATCH11, GPATCH4, GPN1, GPR155, GPR161, GPR180, GPS2, GPX8, GREB1L, GRWD1, GTF2A1, GTF2A2, GTF2B, GTF2E2, GTF2F1, GTF2H1, GTF2H3, GTF2H4, GTF2H5, GTF3A, GTF3C1, GTF3C4, GTF3C5, GTPBP1, GTPBP10, GTPBP8, GZF1, H1-10, H2AC19, H2AX, HARBI1, HARS2, HAUS1, HAUS2, HAUS7, HCFC2, HDAC3, HDAC4, HDDC2, HDGF, HEATR5A, HECA, HELQ, HEXD, HEXIM1, HEXIM2, HIC2, HINFP, HINT1, HINT3, HIPK3, HIVEP1, HLCS, HMGB1, HMGN4, HNRNPA2B1, HNRNPA3, HSF1, HSF2, HSF2BP, HSP90AA1, HSP90AB1, HSPA4, HSPBAP1, HSPBP1, HTATIP2, HTATSF1, HTT, HYPK, IAH1, IDE, IDH3G, IFFO1, IFRD2, IFT140, IFT25, IFT38, IGHMBP2, IL17D, IL4I1, IMMP1L, IMPA2, IMPACT, ING2, ING3, INIP, INO80, INO80C, INPPL1, INTS1, INTS10, INTS11, INTS12, INTS14, INTS2, INTS3, INTS5, INVS, IPO7, IPO8, IQCB1, IQSEC1, IRF2BP1, IRF2BPL, ISCA2, ISG20L2, ITFG2, ITGB1BP1, ITPA, ITPKC, IZUMO4, JADE1, JAGN1, JMJD4, JMY, JOSD2, JPT1, KANK1, KANSL1, KANSL2, KAT5, KAT6B, KAT7, KBTBD2, KBTBD3, KCNE3, KCTD11, KDM3A, KDM3B, KGD4, KHDC4, KHDRBS1, KIAA0232, KIAA1671, KIAA2013, KICS2, KIZ, KLF7, KLHDC4, KLHL12, KLHL15, KLHL26, KLHL7, KMT5A, KPTN, KRAS, KRIT1, KRR1, KTI12, KXD1, L2HGDH, L3MBTL2, L3MBTL3, LAMTOR1, LAMTOR3, LAMTOR4, LAPTM4A, LARGE1, LARP4B, LCOR, LCORL, LEMD3, LENG1, LEO1, LETM1, LIAS, LIMS2, LIN52, LIN54, LIN7C, LMBR1L, LMBRD1, LMBRD2, LMNB2, LRIF1, LRP12, LRR1, LRRC14, LRRC40, LRRC41, LRRC42, LSG1, LSM1, LSM11, LSM12, LSM7, LSM8, LTN1, LTO1, LYPLA2, LYRM1, LYRM2, M6PR, MAGOH, MAML2, MAMLD1, MAN1A2, MAP10, MAP4K3, MAPDA, MAPK6, MAPKAPK3, MAZ, MBD5, MBTD1, MCM3AP, MCOLN1, MCUR1, MEAK7, MED10, MED11, MED16, MED17, MED18, MED19, MED21, MED25, MED27, MED30, MED6, MED7, MEMO1, MEN1, METAP1, METAP1D, METAP2, METTL14, METTL15, METTL18, METTL21A, METTL25, METTL25B, METTL9, MFSD1, MFSD11, MFSD8, MGME1, MICOS10, MICU1, MID2, MIEF1, MIEN1, MIER3, MIF4GD, MISO1, MITD1, MIX23, MKLN1, MKRN2, MLH1, MLH3, MLLT1, MLLT10, MMP15, MMS19, MOB4, MON2, MORC2, MORF4L1, MPHOSPH10, MPLKIP, MRE11, MRFAP1, MRI1, MRPL1, MRPL14, MRPL18, MRPL19, MRPL20, MRPL21, MRPL22, MRPL24, MRPL28, MRPL35, MRPL36, MRPL4, MRPL42, MRPL43, MRPL46, MRPL47, MRPL52, MRPL9, MRPS10, MRPS11, MRPS31, MRPS33, MRPS5, MRPS9, MRRF, MRTO4, MSANTD2, MSH3, MSL1, MTDH, MTERF2, MTERF4, MTFMT, MTFR1L, MTHFR, MTNAP1, MTOR, MTRFR, MTRR, MUL1, MXD1, MYG1, MYSM1, NAA15, NAA16, NAA30, NAA35, NAA38, NAA40, NANP, NAT10, NBR1, NCBP3, NCK1, NCKAP5L, NCLN, NCOA5, NCOA6, NDOR1, NDST2, NDUFA10, NDUFAF4, NDUFAF6, NEK4, NEK9, NELFA, NFATC2IP, NFKBIB, NFYC, NKAPD1, NKIRAS2, NKTR, NLE1, NME6, NME7, NMRAL1, NMT1, NOB1, NOC4L, NOL10, NOL9, NOLC1, NOP14, NOP2, NOP58, NOSIP, NPAT, NPR2, NPRL3, NR1H2, NR2C1, NR2C2, NRBF2, NRDE2, NRIP1, NSA2, NSD1, NSFL1C, NSMCE3, NSRP1, NSUN3, NSUN4, NSUN5, NTN5, NUB1, NUBPL, NUCB1, NUCKS1, NUCLEOLIN, NUDC, NUDCD2, NUDT15, NUDT2, NUDT22, NUDT4, NUFIP1, NUP155, NUP188, NUP205, NUP214, NUP42, NUS1, NVL, NXT1, OBI1, OGA, OGFOD2, OGFOD3, OGG1, OLA1, ORC4, ORC5, ORMDL1, OSBP, OSGEP, OSGEPL1, OTUB2, OTUD6B, OTUD7B, OTULIN, P3H1, P3H4, PAAF1, PABIR1, PACRGL, PAGR1, PAIP2, PANK2, PANK4, PAQR3, PARL, PARN, PARP1, PARP11, PARP2, PARS2, PATZ1, PBDC1, PBXIP1, PCBP1, PCDHB6, PCDHGA9, PCED1A, PCIF1, PCNP, PCNX1, PCOLCE, PCYT1A, PDCD10, PDCD4, PDCD5, PDCD7, PDCL3, PDE12, PDE7B, PDF, PDGFC, PDGFRL, PDHX, PDIK1L, PDPK1, PDPR, PDS5B, PDZD8, PEBP1, PELO, PEX12, PEX13, PEX14, PEX3, PFAS, PFDN2, PFDN5, PFDN6, PGAP3, PGM3, PHF1, PHF2, PHF20, PHF21A, PHOSPHO2, PHPT1, PHRF1, PHTF1, PI4KB, PIAS3, PIAS4, PIGC, PIGF, PIGN, PIGQ, PIGX, PIH1D1, PIH1D2, PIK3CA, PIM3, PIN4, PINX1, PIP5K1A, PITPNM2, PKDREJ, PKN2, PLA2G12A, PLA2G6, PLEK2, PLEKHA8, PLEKHH3, PLEKHJ1, PLPBP, PLPP6, PNO1, PNPLA8, PNPO, POGLUT2, POLB, POLD2, POLDIP3, POLL, POLR1C, POLR2A, POLR2D, POLR2E, POLR2G, POLR2K, POLR3A, POLR3C, POLR3E, POLR3F, POLR3K, POMGNT1, POMP, POP4, POP7, POU2F1, PP2D1, PPA2, PPARD, PPFIBP2, PPHLN1, PPIG, PPIL2, PPIL4, PPM1G, PPM1L, PPOX, PPP1R10, PPP1R12C, PPP1R16A, PPP1R3E, PPP1R7, PPP2CA, PPP2CB, PPP2R2A, PPP2R5A, PPP5C, PPP6R2, PPRC1, PQBP1, PRCC, PRDM15, PREB, PRKACG, PRKAG1, PRKAG2, PRKRA, PRKRIP1, PRMT3, PRMT9, PRPF31, PRPF38A, PRPF38B, PRPF39, PRPF4, PRPS1, PRPSAP1, PRR14L, PRR22, PRXL2C, PSMA3, PSMA7, PSMC3, PSMC5, PSMC6, PSMD12, PSMD2, PSMD4, PSMD5, PSMD8, PSME3, PSMG4, PSPC1, PSTK, PTAR1, PTGES3, PTPN11, PTPRG, PTRH1, PTRHD1, PUM2, PURG, PWP1, PXK, PXYLP1, QNG1, QRICH1, QTGAL, R3HCC1L, R3HDM1, R3HDM4, RAB18, RAB23, RAB24, RAB30, RAB33B, RAB3GAP1, RAB3GAP2, RAB42, RAB7A, RABAC1, RABEP1, RABGAP1L, RABGEF1, RABGGTA, RAD1, RAD51AP1, RALA, RAMAC, RAN, RANBP1, RANBP9, RANGRF, RAPGEF2, RB1, RBAK, RBAK-RBAKDN, RBBP4, RBBP5, RBCK1, RBFA, RBIS, RBM12B, RBM15B, RBM18, RBM25, RBM34, RBM41, RBM42, RBM45, RBM48, RBM6, RBPJ, RCBTB2, RCC1, RCE1, RCN2, RCOR3, RDH14, REEP5, RELCH, RELL1, RETREG2, REX1BD, REXO4, RFC2, RFK, RFX1, RFX7, RFXAP, RGP1, RHBDD1, RIBC1, RIC8A, RIC8B, RIF1, RINT1, RIOK3, RLIG1, RMND5B, RNASEH2A, RNASEH2C, RNASEK, RND3, RNF111, RNF121, RNF138, RNF141, RNF170, RNF19A, RNF214, RNF26, RNF40, RNF8, RNPEPL1, RPAP1, RPAP2, RPF2, RPP14, RPP25L, RPP40, RPRD1B, RPRD2, RPS19BP1, RPS6KA4, RPS6KB1, RPS6KB2, RPUSD3, RRAGA, RRM1, RRP12, RRP15, RRP1B, RRS1, RSAD1, RSBN1, RSF1, RSL24D1, RSPRY1, RTCA, RTF2, RUBCN, RUNDC1, RUVBL2, RWDD2B, RWDD3, RYK, SAAL1, SAC3D1, SAE1, SAMD8, SAMTOR, SAP130, SAR1A, SARNP, SART1, SCAF1, SCAF4, SCAMP4, SCAND1, SCAP, SCAPER, SCARB2, SCFD1, SCNM1, SCUBE3, SCYL1, SDAD1, SDF4, SDHAF1, SDHAF3, SEC13, SEC22A, SEC22C, SEC24B, SEC61G, SELENON, SENP2, SENP5, SENP7, SERTAD1, SESN1, SETD1A, SETD4, SETMAR, SF3A3, SF3B3, SF3B4, SF3B6, SFI1, SFMBT1, SFSWAP, SFT2D3, SGMS1, SGTA, SH3BP5L, SHLD2, SHOC2, SHQ1, SIDT2, SIKE1, SIN3A, SIPA1L2, SIRT3, SIRT4, SKA2, SKIL, SLAIN2, SLC15A4, SLC25A28, SLC25A32, SLC25A38, SLC25A40, SLC25A44, SLC25A46, SLC27A1, SLC2A10, SLC35A4, SLC35A5, SLC35E1, SLC38A9, SLC39A13, SLC4A1AP, SLC4A2, SLC5A3, SLC9A8, SLC9D1, SLMAP, SLX9, SMAD4, SMAP1, SMARCA5, SMARCD1, SMG5, SMG6, SMG7, SMNDC1, SMYD5, SNAP29, SNAP47, SNAPC1, SND1, SNF8, SNRNP35, SNRNP40, SNRPA, SNRPA1, SNRPC, SNRPD1, SNUPN, SNX11, SNX13, SNX14, SNX16, SNX21, SNX27, SNX3, SNX9, SOCS2, SOS2, SP4, SPAG7, SPCS2, SPCS3, SPOP, SPOPL, SPOUT1, SPPL3, SPRY4, SRA1, SRM, SRP54, SRP72, SRP9, SRSF11, SRSF4, SS18L2, SSBP1, SSRP1, SSU72, SSX2IP, ST7L, STAM2, STAMBP, STARD3, STAU1, STEEP1, STK25, STN1, STOML2, STRAP, STRBP, STX17, STX5, STXBP3, SUGP2, SUGT1, SUMO3, SUPT20H, SUPT7L, SUPV3L1, SVIP, SWI5, SWSAP1, SYMPK, TADA1, TADA2A, TADA2B, TADA3, TAF11, TAF15, TAF1A, TAF1B, TAF1C, TAF3, TAF7, TANGO2, TARS1, TARS2, TAS1R1, TATDN3, TBC1D15, TBC1D25, TBCCD1, TBCD, TBCE, TBL2, TCAIM, TCEANC2, TCERG1, TCTN1, TDRD7, TECR, TELO2, TENT4A, TEPSIN, TERF1, TERF2, TERF2IP, TESK1, TFAM, TFB1M, TFG, TFPT, TGFBRAP1, THAP1, THAP12, THAP2, THAP3, THAP4, THAP6, THAP7, THAP9, THBS2, THG1L, THOC3, THOC6, THOC7, THTPA, THUMPD1, THUMPD2, TIA1, TIMCC, TIMM13, TIMM17B, TIMM22, TIMM50, TIMM8B, TIMM9, TIPRL, TIRAP, TLK2, TM7SF3, TM9SF3, TM9SF4, TMA16, TMED1, TMED2, TMED4, TMEM115, TMEM120B, TMEM126A, TMEM128, TMEM129, TMEM138, TMEM141, TMEM161B, TMEM165, TMEM167A, TMEM184B, TMEM184C, TMEM186, TMEM191B, TMEM208, TMEM214, TMEM222, TMEM223, TMEM234, TMEM248, TMEM258, TMEM260, TMEM42, TMEM63B, TMEM70, TMEM87A, TMEM9B, TMF1, TMTC3, TMX1, TMX3, TNIP1, TNIP2, TNKS, TNKS2, TNPO3, TNRC6B, TOE1, TOGARAM1, TOMM22, TOMM40, TOR1AIP1, TOR1B, TOX4, TP53I13, TP53RK, TPR, TPRA1, TRAF6, TRAPPC1, TRAPPC11, TRAPPC5, TREX1, TREX2, TRIM23, TRIM24, TRIM35, TRIM4, TRIM68, TRIM8, TRIP11, TRIT1, TRMO, TRMT10B, TRMT10C, TRMT11, TRMT112, TRMT2A, TRMT2B, TRMT5, TRMT6, TRMT61B, TRMU, TRNAU1AP, TRNT1, TRPC4AP, TSC2, TSC22D2, TSEN15, TSHZ1, TSLIG1, TSLIG2, TSLIG3A, TSLIG3B, TSLIG3C, TSN, TSR3, TSSK4, TTC14, TTC17, TTC22, TTC32, TTC4, TTC5, TTC9C, TTF1, TTI1, TTLL4, TUBD1, TUBE1, TUBGCP3, TUBGCP6, TUSC2, TXNDC12, TXNDC9, TXNRD3, TYW3, TYW5, U2SURP, UAP1, UBA2, UBA3, UBA6, UBALD1, UBALD2, UBB, UBE2A, UBE2E1, UBE2K, UBE2O, UBE2Q1, UBE2V1, UBE2Z, UBE3A, UBE3B, UBL5, UBN2, UBQLN4, UBR1, UBTF, UBXN2B, UBXN4, UBXN6, UFSP2, UHMK1, ULK3, UNC45A, UNK, UNKL, UPF3B, UQCC3, UQCC4, URB2, URI1, URM1, USF1, USF2, USP10, USP12, USP16, USP20, USP3, USP30, USP32, USP34, USP36, USP39, USP4, USP42, USP5, USP53, USP9Y, USPL1, UTP6, VBP1, VDAC1, VGLL4, VHL, VPS11, VPS13A, VPS18, VPS26A, VPS26C, VPS29, VPS37C, VPS51, VPS52, VPS72, VTA1, WASHC4, WASHC5, WBP11, WBP1L, WDFY1, WDR12, WDR18, WDR25, WDR3, WDR36, WDR4, WDR41, WDR45B, WDR46, WDR59, WDR5B, WDR62, WDR7, WDR75, WDR82, WDR83, WDR83OS, WDTC1, WIPI2, WNK1, WRAP53, WRAP73, WRNIP1, WWOX, XAB2, XKR5, XKR8, XPNPEP1, XPO1, XPO4, XRCC1, XRCC3, XRCC4, XRCC5, YAE1, YBX1, YEATS4, YIF1B, YIPF3, YJU2, YJU2B, YOD1, YTHDC2, ZBED5, ZBTB10, ZBTB11, ZBTB22, ZBTB3, ZBTB39, ZBTB41, ZBTB48, ZBTB49, ZBTB6, ZBTB7A, ZBTB9, ZC3H13, ZC3H15, ZC3H3, ZC3H4, ZC3H6, ZC3H8, ZC3HC1, ZCCHC10, ZCRB1, ZDHHC20, ZDHHC7, ZER1, ZFAND2B, ZFP28, ZFP62, ZFP69B, ZFTRAF1, ZFYVE1, ZFYVE27, ZFYVE9, ZHX2, ZKSCAN1, ZKSCAN4, ZKSCAN8, ZMAT2, ZMPSTE24, ZMYM4, ZMYM5, ZNF112, ZNF12, ZNF133, ZNF134, ZNF135, ZNF154, ZNF165, ZNF174, ZNF175, ZNF18, ZNF197, ZNF200, ZNF202, ZNF213, ZNF22, ZNF23, ZNF234, ZNF235, ZNF250, ZNF260, ZNF263, ZNF274, ZNF280D, ZNF282, ZNF32, ZNF322, ZNF326, ZNF329, ZNF331, ZNF335, ZNF33B, ZNF362, ZNF398, ZNF438, ZNF451, ZNF471, ZNF48, ZNF501, ZNF502, ZNF507, ZNF511, ZNF526, ZNF527, ZNF529, ZNF565, ZNF566, ZNF576, ZNF584, ZNF596, ZNF615, ZNF629, ZNF652, ZNF662, ZNF664, ZNF668, ZNF672, ZNF674, ZNF687, ZNF689, ZNF691, ZNF696, ZNF697, ZNF71, ZNF713, ZNF74, ZNF746, ZNF75A, ZNF76, ZNF770, ZNF777, ZNF787, ZNF829, ZNF830, ZNF839, ZNF850, ZNHIT2, ZNHIT3, ZNRF2, ZNRF3, ZRANB3, ZSCAN20, ZSCAN26, ZSCAN29, ZSCAN4, ZSWIM1, ZSWIM3, ZSWIM4, ZW10, ZWILCH, ZXDC, ZZZ3
